Paper: PMC10147498
Gene lists read by software from the paper's tables and supplementary files (Rummagene). Names were converted to human gene symbols, whatever the organism studied; row order is not kept.

Column: v1.xml-Table_1-Gene_symbol
Genes (6): CEL, CFTR, CPA1, CTRC, PRSS1, SPINK1
